Source: Rummagene, which extracts columns of genes from supplementary tables. Genes are given as human symbols even where the study used another organism, and not in the table's order.

Genes (194): AASDH, ABCA8, ACBD5, ACKR1, ADAMTS4, ADAMTSL4, AEBP1, ANLN, ANXA4, ARF3, ARHGAP27, ARHGAP44, ARHGEF10, ARSG, ASPA, B3GALT5, BABAM2, BCAS1, BMP7, BRINP3, CABP7, CAPN11, CAV2, CCP110, CD74, CEP95, CHRDL1, CHRM1, CLDN11, CLEC1B, CLPB, CNBD2, CNP, CNST, CNTN2, COL1A1, CPNE6, CRYAB, CYP26B1, DDIT4L, DRC12, EFEMP1, EHBP1, ENTPD1, ERBIN, ERMN, ETFBKMT, ETNPPL, EVI2A, EYA2, FA2H, FAAP20, FAM124A, FAT1, FKTN, FMOD, FTH1, GALNT6, GATM, GJC2, GJC3, GPR37, GPR85, GRB10, GRB14, GRM2, GRWD1, HAP1, HAPLN2, HLA-DQA1, HTR2C, IGF2, IGFBP2, IL33, ISLR, KCTD12, KCTD9, KDM5A, KIAA0040, KIF5A, KIF5B, KIF5C, KMT2A, KNDC1, KNL1, LAMA5, LGMN, LITAF, LRRC17, LTBP4, MAG, MAL, MAP4K4, MBP, MEIS2, MGAT4A, MOBP, MOG, MS4A7, MSI2, MTFR1L, MTM1, MYOCD, MYOF, MYRF, N4BP2L2, NDNF, NDRG1, NKX6-2, NLRX1, NOL11, NPTXR, NR3C1, OBP2A, OBP2B, OGN, OPALIN, OTOF, PACS2, PCDHA9, PDE8A, PDLIM2, PHLPP2, PLA2G5, PLEKHB1, PLEKHH1, PLLP, PLP1, PLXNB3, PPP1R16B, PRR18, PTGDS, PTPRO, PWWP3B, QDPR, RAD54L, RBAK, RBM12B, RBM38, RFT1, RNF24, RPL22, RREB1, SCGN, SCUBE1, SEPTIN4, SHANK3, SLC12A2, SLC13A3, SLC13A4, SLC17A7, SLC22A8, SLC24A2, SLC44A1, SLC47A1, SLC5A11, SLC6A13, SMCO3, SMIM30, SMOC1, SMOC2, SPOCK3, SRP54, STUM, SVOP, SYN2, SYNPO, SYNPR, TAF9, TF, TG, THBD, THBS4, TLE3, TMCC3, TMEM131, TMEM212, TMEM278, TRIM59, TSHZ2, TSPAN2, TTLL4, TTR, TTYH2, UBA52, UGT8, UNC5B, VCAN, WFS1, ZBTB8B, ZCCHC12, ZFP62, ZMAT1, ZMYND15
Column: Table_1.XLSX-Suppl_Table_3-Supplementary_Table_3_List_of_DEGs_Differentially_Expressed_Genes_from_RNA-Seq_analysis_result_Shank3_TG_mPFC_10-12_wk
Caption: Supplementary Table **S1**  Click here for additional data file

Genes (74): ADAMTS17, ADAMTSL4, ADRA2B, ARVCF, ATP5MG, CAMK2N1, CAV2, CCM2, CLIC6, COL3A1, DDR1, DGKK, EFCAB3, EFL1, EHBP1, F5, FUT7, FUT9, GLRA2, GPR85, IARS1, ID3, IGFN1, IMPACT, ITGAM, KCNE2, KIF5A, KIRREL1, LAMA5, LBHD2, LCN2, LRRC47, MAPDA, MTMR1, MYO5B, NAP1L5, NAV1, NCAPD2, NPHP4, NREP, NRIP3, PAK3, PKHD1, PLK5, PMP22, POGK, PPP1R1A, RASGRF1, RELB, RORB, RPL18A, RPL28, RPL37, SETD1B, SEZ6L, SHANK3, SMIM30, SOSTDC1, SPAG1, SRC, SYK, TAFA3, TOR1AIP2, TRIM54, TRO, TSC22D3, TTN, TTR, TUBB2B, UCP2, VGF, WDR6, ZAN, ZZZ3
Column: Table_1.XLSX-Suppl_Table_4-Supplementary_Table_4_List_of_DEGs_from_RNA-Seq_analysis_result_Shank3_TG_striatum_10-12_wk
Caption: Supplementary Table **S1**  Click here for additional data file

Genes (45): ABCA7, ADGRL4, AFDN, BANP, BCHE, C1QTNF6, CABP1, CACNA1A, CBFA2T3, CCL21, CORO6, CSHL1, DNAJC25, EHD2, ELAC2, ELK4, ENGASE, ENTPD4, FAM184A, FLT1, GFOD1, GJA5, GLI3, GRB7, HMGXB4, IARS1, IL17RB, MAD2L1, MIDEAS, MINAR2, NWD2, PAPPA2, PAX8, PPRC1, PRG4, PRSS23, SHANK3, SUMF1, TP53BP1, UMAD1, UNC5A, VILL, WDFY1, ZBTB38, ZNF442
Column: Table_1.XLSX-Suppl_Table_5-Supplementary_Table_5_List_of_DEGs_from_RNA-Seq_analysis_result_Shank3_DC_PFC_5-6_wk
Caption: Supplementary Table **S1**  Click here for additional data file

Genes (27): ARHGEF10, ASPA, CLDN11, CNP, CNTN2, CRYAB, ERMN, FA2H, GJC2, GJC3, MAG, MAL, MBP, MOBP, MOG, MYRF, NDRG1, NKX6-2, PLLP, PLP1, SEPTIN4, SYN2, TF, TG, TSPAN2, UBA52, UGT8
Column: Table_1.XLSX-Suppl_Table_9-Supplementary_Table_9_List_of_myelin-related_DEGs_Shank3_TG_mPFC_10-12_wk
Caption: Supplementary Table **S1**  Click here for additional data file

Genes (82): FAU, MRPL13, RPL10, RPL10A, RPL11, RPL12, RPL13, RPL13A, RPL14, RPL15, RPL17, RPL18, RPL18A, RPL19, RPL21, RPL22, RPL22L1, RPL23, RPL23A, RPL24, RPL26, RPL27, RPL27A, RPL28, RPL29, RPL3, RPL30, RPL31, RPL32, RPL34, RPL35, RPL35A, RPL36, RPL36A, RPL36AL, RPL37, RPL37A, RPL38, RPL39, RPL3L, RPL4, RPL5, RPL6, RPL7, RPL7A, RPL8, RPL9, RPLP0, RPLP1, RPLP2, RPS10, RPS11, RPS12, RPS13, RPS15, RPS15A, RPS16, RPS17, RPS18, RPS19, RPS2, RPS20, RPS21, RPS23, RPS24, RPS25, RPS26, RPS27A, RPS27L, RPS28, RPS29, RPS3, RPS3A, RPS4Y1, RPS5, RPS6, RPS7, RPS8, RPS9, RPSA, RSL24D1, UBA52
Column: Table_1.XLSX-Suppl_Table_13-Unnamed_1
Caption: Supplementary Table **S1**  Click here for additional data file

Genes (83): FAU, MRPL13, RPL10, RPL10A, RPL11, RPL12, RPL13, RPL13A, RPL14, RPL15, RPL17, RPL18, RPL18A, RPL19, RPL21, RPL22, RPL22L1, RPL23, RPL23A, RPL24, RPL26, RPL27, RPL27A, RPL28, RPL29, RPL3, RPL30, RPL31, RPL32, RPL34, RPL35, RPL35A, RPL36, RPL36A, RPL36AL, RPL37, RPL37A, RPL38, RPL39, RPL3L, RPL4, RPL5, RPL6, RPL7, RPL7A, RPL8, RPL9, RPLP0, RPLP1, RPLP2, RPS10, RPS11, RPS12, RPS13, RPS15, RPS15A, RPS16, RPS17, RPS18, RPS19, RPS2, RPS20, RPS21, RPS23, RPS24, RPS25, RPS26, RPS27, RPS27A, RPS27L, RPS28, RPS29, RPS3, RPS3A, RPS4Y1, RPS5, RPS6, RPS7, RPS8, RPS9, RPSA, RSL24D1, UBA52
Column: Table_1.XLSX-Suppl_Table_13-Unnamed_9
Caption: Supplementary Table **S1**  Click here for additional data file

Paper: PMC6127286
